Paper: PMC12392331
Source: Rummagene, which extracts columns of genes from supplementary tables. Genes are given as human symbols even where the study used another organism, and not in the table's order.

Column: mmc1.docx-0-P-value_1
Genes (112): TPTE TGM2 B2M TNFAIP2 RNF213 DDX4 CALHM6 CSF2RB EPAS1 EIF1AY H2AC8 SLC8A1 FGL2 DDX3Y S100A8 CIITA CXCL9 IFI30 CD74 HLA-DRB1 MMP2 STAT1 CTSS LGALS3BP UBD SLAMF7 C3 IGLL5 GM2A SLC15A3 SMC1B GBP5 CDKN1A GBP4 APOL3 NFKBIA CYBB PLAAT4 WARS1 HLA-DPB1 HLA-DRA RPS4Y1 SVIP PLTP CAPG CTSW HAPLN3 CTSC BCL2A1 CXCL11 CCL8 SRCIN1 CXCL16 LILRB4 SERPINE2 IFI44 F13A1 SCO2 KDM5D IL1RN APOL2 ACTN1 GBP2 TSPY1 ENTPD1 TNFAIP3 GRN TYMP MX1 FBP1 NCF1 SPARCL1 IFI44L HLA-DMA CCL2 IFI6 COL4A2 LYZ SOCS1 TAP1 CD40 CHMP4C TXNDC5 IFIT3 JAK2 IFI27 PRSS57 CCR5 ISG15 SERPINA1 TNFSF10 RNASE1 CEMIP GZMB CXCL10 STK33 SELENOP GDF6 IFIH1 CLEC7A IDO1 GBP1 HLA-DQB1 PTX3 KLRG1 ADH1A IRF1 COL4A1 FMN2 SAT1 GZMH HLA-DPA1

Column: mmc1.docx-3-P-value_1
Genes (303): ACE MAZ TPM1 FCRL6 ITGB7 PLA2G2A TYROBP BACE2 CELF2 CAPN3 CLEC4E BASP1 SPATA2L NEDD9 H1-4 ZNF540 TUBB6 IRF8 SH2D2A SUPT7L SH2D1A SNX10 COL4A2 SERPINA1 PODN SLC7A10 ABI3BP SPRED1 OPN1MW ADRB1 TAGLN GBP5 MAP4K1 CT47B1 PSTPIP2 CCL14 LYZ CTSS TPSAB1 BCAS4 ID1 SLA APOL4 C1QTNF6 NCOR2 H2AC4 CERCAM AIM2 IRF1 IDO1 VCAM1 TPPP3 H4C6 ADAM28 STYK1 H4C4 CCN1 ATF5 TM4SF1 CAVIN1 KLRC3 SLC16A10 GALNT2 GM2A PPP1R14A C1QA HLA-DQA2 ABCB9 KCNJ9 ALDH3B2 CXCL9 PDCD2 PDE4C GAS6 HLA-DPB1 ADAM8 KIR2DS2 H2AC12 APOBR ADA2 CLEC3B LAMC1 CTSA DPY19L1 FABP5 TSPAN33 CTSC H3C3 ASB16 PTBP1 PDCL3 OXT SP110 FCGRT TMEM176A SPARCL1 MPEG1 CCDC137 SH2D1B KLHL7 SCO2 ECI2 BTG1 PLA2G2D RPL39L RNASE1 STK39 LGR4 ADAMDEC1 CD160 MDGA2 HLA-E ATP5MG SERPING1 ALOX5AP KIR3DL1 CD93 APOL3 FCGR1A CNTLN H2BC13 ADGRG1 HLA-DMA NRP1 PARP15 TAL1 FBXO5 TFEC ENTPD1 NUAK2 GRN COLEC12 RPS27 CCN2 SCIMP H1-7 ZNF365 SEMA4D EPAS1 HSPG2 IL18BP COL4A1 IL12RB2 MAGEA4 UBB ZNF771 LAMA4 HLA-DRA COL5A2 GZMH E2F1 ABHD16A PIK3AP1 APCDD1 ST3GAL2 TNFRSF9 BHLHE40 NFILZ B2M SOD2 JCHAIN APOD CCDC13 MCAM PDLIM5 VSIG4 MFSD6L IQGAP3 S100A10 SEC31B GBP4 MYLIP ALDH1A1 EMP2 CD2 PLVAP RBAK EMP1 CLNK TNFAIP2 IGFBP3 LPCAT2 ZNF506 MYADM CDH5 LRRK2 PLEKHA5 CAV2 PTGER2 LGALS1 ZFAT CAV1 TMX3 CXCL13 VAT1L CST3 JAK3 PILRA HMGCLL1 NT5E C1QB FGF21 BCL3 RNASET2 GIMAP4 KCNK4 FCRL3 FHL2 PRPF39 CTSZ NINJ1 CCL18 BTN2A2 HLA-DQB1 BTN3A1 PLAAT4 HLA-A OR2L5 PRKRIP1 ENG S100A16 PTPRC FAM90A1 CPVL TAP1 SLAMF7 IL2RB ADAM15 FGR NR1H3 ANTKMT C1orf54 HLA-DOA UBD SERPINB9 HLA-DQA1 DSP LAG3 KLRC4 PERP SPRY4 CD68 GLRA1 HLA-F OBSCN COL15A1 CDH13 XRCC2 GZMK FGL2 NBL1 FUT7 PLEK CEP295NL LGALS3 STAB1 MAPKBP1 LYN MESP1 SLAMF6 KIR2DS1 MYBL1 TTC33 PBX1 C1QC ADARB1 THBS1 PDZD2 CYP2W1 PGGHG H2BC6 PMP22 PLTP RPS26 TBCD MOCS3 MYO6 HPGDS NID1 NCR1 TM4SF4 NKG7 CKB MAP1B INPP4B LHX5 TUBA3D OLFML2B SCPEP1 DENND2D GJB2 GNGT2 H2AC13 SPATA12 SERPINE1 MZT2B BATF CD9 APOBEC3H ORMDL3 GPR171 VNN2 SECTM1

Column: mmc1.docx-5-P-value_1
Genes (109): PILRA ARHGEF10 H2AC11 H2BC13 H3C4 NUSAP1 HLA-DPB1 GSTP1 SLAMF7 AUTS2 SERPINB9 H2AC19 HLA-DRA TSPY1 COTL1 KLRC3 H2BC7 HLA-DRB1 H4C15 EIF1AY FAM9B LGALS3BP RPS4Y1 CD74 HLA-G DDX3Y H2AC8 APOL4 ABCD1 CFP TSC22D1 F13A1 H2BC15 HMGA1 GBP2 FOXM1 PRSS57 H4C12 H4C5 GRN PHLDA1 TUBB XAGE1A SYTL1 H2AC17 MOSPD2 FGL2 MATK BUB1 FKBP5 XAGE5 H1-5 PDLIM1 KRTAP13-1 SERPING1 NUCB2 H3C11 H2BC10 EZHIP NCAPD2 H3C8 WSCD2 H2AC7 CACNG8 GPR119 ADAM8 H3C10 SHTN1 APOL1 CETN2 CTLA4 CDT1 CLIC2 H2BC8 PLTP GIMAP4 SCUBE3 H2AC16 SP8 CPVL IGFBP7 NFKBIE KLRB1 NAPSA H4C13 MKI67 H2BC11 LANCL2 ANKRA2 PSD3 CCND2 CENPU FAM236C GNLY GRPR PRLHR ASMT KCNK5 CENPF SLC8A2 H2AC13 H2AC12 THBS2 GLRA2 TXLNG H3C2 GDF6 H2AC21 CLDN34
